Paper: PMC9732442
Gene lists read by software from the paper's tables and supplementary files (Rummagene). Names were converted to human gene symbols, whatever the organism studied; row order is not kept.

Column: Table4.xlsx-Supplementary_Table_4-Supplementary_4_Univariate_Cox_regression_analysis_of_TPR-related_genes
Caption: Click here for additional data file
Genes (11): ADA, AGER, CADM1, CDK1, CRTAM, CYP27A1, FADD, FYN, LTBR, MRPL51, RAN

Column: Table1.xlsx-Supplementary_1-Supplementary_1_The_positive_regulators_of_T_cell_proliferation; Table1.xlsx-Supplementary_1-Unnamed_3
Caption: Click here for additional data file
Genes (77): ABL1, ADA, AGER, AHCY, AHNAK, AKR1C4, ARG1, ATF6B, BATF, BTN2A2, BTN3A1, CADM1, CALML3, CASP3, CD24, CD274, CDK1, CDK2, CLC, CLIC1, CRTAM, CXCL12, CYP27A1, DBI, DCLRE1B, EPO, FADD, FOSB, FOXP3, FYN, GPAM, GPD1, GPN3, HHLA2, HMGB1, HOMER1, ICOSLG, IDO1, IFNL2, IGF1, IGF2, IGFBP2, IL12B, IL12RB1, IL18, IL1RN, IL2, IL23A, IL23R, IL27RA, IL2RA, ITM2A, JAK3, LGALS9, LIG3, LILRB4, LRRC32, LTBR, MRPL18, MRPL51, MS4A3, NFYB, PDCD1LG2, PRKAR1A, PRNP, PYCARD, RAN, RC3H1, RIPK3, RPS3, SCRIB, SLAMF1, SLC10A7, STAT5B, TMIGD2, TNFSF9, ZNF830
